Paper: PMC8247413
Source: Rummagene, which extracts columns of genes from supplementary tables. Genes are given as human symbols even where the study used another organism, and not in the table's order.

Column: ALZ-17-831-s002.xlsx-Table_S1-Gene; ALZ-17-831-s002.xlsx-Table_S9-Gene
Caption: with significant differences in mutational EA load associated with the paradoxical AD‐ɛ2/HC‐ɛ4 phenotypes (Table **S1**)  Supplementary Table  Click here for additional data file
Genes (216): ABCA8 ABHD2 ACOX2 ACSM2B AKNAD1 ALDH5A1 ALKBH4 ALS2CL ANAPC15 ANKRD13D ANKRD37 ARHGAP33 ASGR1 ASL ATF3 ATP1A1 ATP6V0E2 ATXN10 AZU1 B3GAT2 BCL2L12 BCL2L13 BMS1 BRIP1 C1orf185 CALHM2 CCDC60 CCNT2 CENPT CEP19 CMC1 CNGB1 CNTN1 COX11 CPT1B CREB3L4 CRTC3 CTDNEP1 CTSB CYP27B1 CYP2B6 DAPK3 DCDC1 DDIT4L DEFB136 DEPDC7 DGKE DGKQ DGKZ DPEP1 DTYMK DYNC2I1 E2F8 EPHA7 ESYT1 FAM107B FOXI1 FOXN1 GAMT GARIN5B GCLC GNAI2 GOLGA5 GORASP2 GPIHBP1 GPR37 GSN GTPBP8 H3C8 HAP1 HDAC7 HIPK3 HRAS HSD17B2 IGFALS INO80D ITGA2B JMJD7 KDM6B KEAP1 KIF3C KIF5A KRTAP5-4 LAMA2 LAPTM4B LMTK1 LPA LRRC17 LRRC2 LTBP1 MAL2 MAN1A1 MAN1B1 MAP3K4 MARK4 MASP1 MAST1 MDM4 MEDAG MEN1 MGME1 MIA2 MYEOV NCKAP1 NDRG2 NFIA NOP56 NOP58 NRXN2 NTRK3 NUMA1 ODF2L OPRD1 OR1S2 OR2S2 OR52E6 PAK2 PANX2 PELO PGP PJA2 PLXNA4 POMT1 POPDC2 PRAME PRKAG3 PRPH PRSS48 PSMB7 PTBP1 PTCH1 QPCTL RAD23A RB1CC1 RBM17 RELT RFK RGS20 RGS6 RIPK2 RNFT1 RRP8 RTN1 SAMD4B SATB1 SCAF11 SEMA6A SERPINE2 SFTPB SH3D19 SLC25A11 SLC35B4 SLC35G6 SLC37A1 SLC5A3 SLCO3A1 SMARCD2 SMPD4 SMTNL1 SNX27 SOX6 SPATA4 SPOUT1 SSTR3 STARD7 STEAP1B STT3B SYNJ2 SYTL2 TAOK3 TBC1D4 TBX1 TCF7 TESK2 THG1L THSD4 TIA1 TINF2 TMEM163 TMEM278 TNR TOMM40 TOX TRAF3IP2 TREM2 TRIM39 TRMT1L TTC38 TTC7B TTLL13 TUBB3 TXNRD3 UBASH3B UCP2 UGT3A1 USP15 VARS1 VNN2 VSTM1 VSTM5 WRNIP1 WSB2 XXYLT1 YDJC ZAR1 ZCCHC9 ZNF20 ZNF317 ZNF557 ZNF596 ZNF652 ZNF777 ZNF778 ZNF804B ZNF879 ZNF90

Column: ALZ-17-831-s002.xlsx-Table_S2-Human_Gene
Caption: with significant differences in mutational EA load associated with the paradoxical AD‐ɛ2/HC‐ɛ4 phenotypes (Table **S1**)  Supplementary Table  Click here for additional data file
Genes (62): ABCA8 ABHD2 ACOX2 ALDH5A1 ANKRD13D ARHGAP33 ATF3 ATP6V0E2 B3GAT2 CNTN1 COX11 CPT1B CREB3L4 CTSB CYP27B1 DAPK3 DGKE DGKZ DPEP1 E2F8 ESYT1 GCLC GNAI2 GPR37 HAP1 HSD17B2 IGFALS ITGA2B JMJD7 KDM6B LMTK1 LRRC17 MAN1A1 MAN1B1 MEN1 MIA2 NDRG2 NRXN2 NTRK3 PAK2 PGP PLXNA4 PSMB7 PTBP1 QPCTL RGS6 RRP8 SERPINE2 SLC25A11 SLCO3A1 SMPD4 STARD7 SYTL2 TBC1D4 TCF7 THG1L TUBB3 UBASH3B UCP2 UGT3A1 VNN2 XXYLT1

Column: ALZ-17-831-s002.xlsx-Table_S3-Gene
Caption: with significant differences in mutational EA load associated with the paradoxical AD‐ɛ2/HC‐ɛ4 phenotypes (Table **S1**)  Supplementary Table  Click here for additional data file
Genes (38): ALDH5A1 ASGR1 ATF3 ATP1A1 CNTN1 CPT1B CTSB CYP27B1 CYP2B6 DAPK3 DPEP1 DTYMK EPHA7 GCLC GPR37 HDAC7 HIPK3 HRAS ITGA2B KDM6B KEAP1 LAMA2 MDM4 NTRK3 OPRD1 PAK2 PGP PSMB7 PTCH1 RIPK2 SFTPB SLC5A3 SMPD4 SSTR3 TAOK3 TESK2 TUBB3 UCP2

Column: ALZ-17-831-s002.xlsx-Table_S4-Unnamed_0
Caption: with significant differences in mutational EA load associated with the paradoxical AD‐ɛ2/HC‐ɛ4 phenotypes (Table **S1**)  Supplementary Table  Click here for additional data file
Genes (94): ABCA8 ACSM2B AKNAD1 ALDH5A1 ALKBH4 ALS2CL ANKRD37 ARHGAP33 ATP1A1 ATP6V0E2 AZU1 B3GAT2 BCL2L13 BRIP1 C1orf185 CALHM2 CCDC60 CENPT CNGB1 COX11 CPT1B CREB3L4 CTDNEP1 CTSB DDIT4L DEPDC7 DYNC2I1 ESYT1 FOXN1 GAMT GARIN5B GOLGA5 GPIHBP1 GPR37 HDAC7 IGFALS ITGA2B LAMA2 LPA LRRC17 LRRC2 LTBP1 MAP3K4 MASP1 MGME1 MIA2 MYEOV NOP56 NUMA1 OR1S2 OR52E6 PGP PJA2 POMT1 PRAME PRKAG3 PSMB7 PTCH1 QPCTL RAD23A RIPK2 RTN1 SERPINE2 SFTPB SH3D19 SLC35G6 SLCO3A1 SMPD4 SMTNL1 SPOUT1 STEAP1B SYNJ2 SYTL2 TAOK3 TBC1D4 TBX1 TCF7 TESK2 THG1L TMEM278 TREM2 TTC38 TTC7B TTLL13 UBASH3B UCP2 VNN2 VSTM5 XXYLT1 YDJC ZNF596 ZNF778 ZNF804B ZNF90

Column: ALZ-17-831-s002.xlsx-Table_S7-Predicted_Pathogenic_Alleles
Caption: with significant differences in mutational EA load associated with the paradoxical AD‐ɛ2/HC‐ɛ4 phenotypes (Table **S1**)  Supplementary Table  Click here for additional data file
Genes (75): ABCA8 AKNAD1 ATP6V0E2 AZU1 BCL2L13 C1orf185 CCDC60 CNGB1 COX11 CPT1B CRTC3 CTSB CYP2B6 DDIT4L EPHA7 FAM107B FOXN1 GAMT GORASP2 GPIHBP1 GPR37 GSN INO80D LAMA2 LPA LRRC17 LRRC2 LTBP1 MGME1 MYEOV NOP56 NUMA1 OPRD1 OR1S2 OR52E6 PELO PGP POMT1 PRAME PRKAG3 PRPH PRSS48 PSMB7 PTCH1 QPCTL RIPK2 SCAF11 SEMA6A SERPINE2 SFTPB SLC35G6 SMTNL1 SNX27 STEAP1B SYTL2 TBC1D4 TCF7 TESK2 THG1L TMEM278 TOX TRAF3IP2 TREM2 TTC38 TTLL13 TXNRD3 UBASH3B UGT3A1 VSTM5 YDJC ZAR1 ZCCHC9 ZNF596 ZNF778 ZNF90

Column: ALZ-17-831-s002.xlsx-Table_S8-Predicted_Pathogenic_Alleles
Caption: with significant differences in mutational EA load associated with the paradoxical AD‐ɛ2/HC‐ɛ4 phenotypes (Table **S1**)  Supplementary Table  Click here for additional data file
Genes (33): AKNAD1 ALDH5A1 ARHGAP33 B3GAT2 BMS1 CALHM2 CYP2B6 DYNC2I1 EPHA7 GAMT GARIN5B HAP1 IGFALS ITGA2B LAMA2 LRRC17 LTBP1 MIA2 NOP56 OPRD1 PELO PRKAG3 PTBP1 SCAF11 SH3D19 SMPD4 SMTNL1 SYTL2 TRAF3IP2 TREM2 UGT3A1 ZAR1 ZNF804B
